Gene lists read by software from the paper's tables and supplementary files (Rummagene). Names were converted to human gene symbols, whatever the organism studied; row order is not kept.

Genes (72): APEH, APH1A, APH1B, ARHGEF9, ATG10, ATG12, ATG16L1, ATG3, ATG4A, ATG4B, ATG5, ATG7, BCL2L13, BLMH, CD177, CIB1, CNKSR3, DLL1, DLL4, DOCK3, DTX1, DTX3, FBLIM1, FERMT2, FLNB, GABARAP, GABARAPL2, GABRG1, GABRG3, GLRB, GPHN, ICAM5, IFI6, JAG1, JAG2, KBTBD7, KCNIP3, KCNIP4, LFNG, MAML1, MAML2, MAML3, MAP1LC3B, METTL2B, MFNG, MLX, MLXIP, MLXIPL, MPC1, MTCH1, MXD4, NBR1, NCSTN, NOTCH1, NOTCH2, NOTCH3, NOTCH4, PDZD2, PGAM1, PGS1, PKP4, POFUT1, PSEN1, PSEN2, PSENEN, RBP3, TCP10L, TMED10, UBA5, ULK1, WDR12, YME1L1
Column: pone.0078919.s003.xlsx-modules_union_4_datasets-Unnamed_5; pone.0078919.s003.xlsx-modules_union_4_datasets-Unnamed_17

Genes (354): ACE, ACE2, ACP6, ACY1, ADCY1, ADCY10, ADCY2, ADCY5, ADCY6, ADCYAP1, ADCYAP1R1, ADM, ADRA2A, ADRA2B, ADRA2C, ADRB2, ADRB3, AGT, AGTR1, AGTR2, AGTRAP, AKAP12, AKAP3, AMH, ANKS1B, ANXA13, ARHGEF1, ARHGEF18, ARR3, ARRB1, ARRB2, ATP1B2, ATP6AP2, ATXN10, AVP, AVPR1A, AVPR1B, AVPR2, BDKRB1, BDKRB2, BTAF1, C5AR1, CABP2, CACNA1B, CACNA1H, CALCA, CALCR, CALCRL, CAPN2, CAPNS2, CGA, CGB5, CHRM1, CHRM2, CHRM3, CHRNA7, CHST9, CLCN7, CMA1, CNR1, CNR2, COL25A1, COMT, CORT, CRCP, CRH, CRHBP, CRHR1, CRHR2, CXCL1, CXCL2, CXCL3, CXCL5, CXCL6, CXCR1, CXCR2, DACH1, DMWD, DNAJB4, DNAJC14, DRD5, ECE1, EDN1, EDN2, EDN3, EDNRA, EDNRB, EIF2B1, ENPEP, EYA1, EYA2, EYA3, EYA4, FFAR1, FFAR2, FGF13, FLG, FPR1, FSHB, FSHR, GABARAPL1, GAL, GALR1, GALR2, GAS2, GCGR, GDE1, GHRH, GHRHR, GHRL, GHSR, GLRX2, GNA11, GNA12, GNA13, GNA14, GNA15, GNAI1, GNAI2, GNAI3, GNAO1, GNAQ, GNAS, GNAT1, GNAZ, GNB1, GNB2, GNB3, GNB4, GNB5, GNG10, GNG11, GNG12, GNG13, GNG2, GNG3, GNG4, GNG5, GNG7, GNGT1, GNRH1, GNRHR, GPR143, GPR151, GPR17, GPR26, GPR50, GPRASP2, GPSM2, GPSM3, GRK1, GRK2, GRK3, GRK4, GRK5, GRK6, GRM2, GRM4, GRM6, GUCA1A, GUCA1B, GUCA2B, GUCY2D, GUCY2F, HACL1, HNRNPA0, HPCA, HRH2, HRH4, HSPA9, HTR1A, HTR1B, HTR1D, HTR2A, HTR2B, HTR4, HTR6, HTR7, IAPP, IFNL1, IFNL2, IFNL3, IFNLR1, IL10, IL10RA, IL10RB, IL22, IL22RA1, IL22RA2, KCTD15, KEL, KIFC3, KLHL3, LHB, LHCGR, LPAR3, LRRC59, LTB4R, MAS1, MCHR1, MCHR2, MLN, MLNR, MME, MRGPRX2, MRPL28, MRPL4, MTNR1A, MTNR1B, MTUS1, MVD, NAGA, NDUFB10, NDUFS7, NGB, NLN, NMT1, NOS1AP, NOS3, NOSIP, NOSTRIN, NPPA, NPPB, NPPC, NPR1, NPR2, NPR3, NR6A1, NRDC, NTS, NTSR1, NTSR2, NUCB1, OPN1MW, OPN4, OPRD1, OPRK1, OPRL1, OPRM1, OSTM1, OXT, OXTR, P2RY12, PCSK1, PCSK1N, PCSK2, PCSK5, PCSK6, PDCL, PDE6H, PDIA6, PDYN, PGRMC1, PITPNC1, PLCB1, PMCH, PNOC, POLR3H, PON2, PPBP, PPM1G, PRCP, PREP, PRICKLE1, PTAFR, PTGDR, PTGIR, PTGS1, PTGS2, PTH1R, PTHLH, PTPRU, RAMP1, RAMP2, RAMP3, RASA2, RASD1, RCOR2, RCVRN, REN, RENBP, RGS10, RGS11, RGS12, RGS13, RGS14, RGS16, RGS17, RGS18, RGS19, RGS20, RGS4, RGS5, RGS6, RGS7, RGS9, RGS9BP, RHO, RIC8A, RIC8B, RNASE6, ROPN1, ROPN1B, ROPN1L, RPLP2, RPS19, RPS19BP1, S1PR1, S1PR2, S1PR3, S1PR4, S1PR5, SAG, SCG5, SCN8A, SIX1, SIX2, SIX4, SIX5, SLC9A5, SNX13, SPA17, SST, SSTR1, SSTR2, SSTR3, SSTR4, SSTR5, STMN2, SYN2, SYN3, TBXA2R, TMEM33, TNS1, TRH, TRHR, TSHB, TSHR, TTC1, TXNDC17, TXNRD1, UCN, UCN2, UCN3, VIP, VIPR1, VIPR2, VPS26B, VPS29, VPS35, XK, ZMYND19, ZNF496, ZNF585B
Column: pone.0078919.s003.xlsx-modules_union_4_datasets-Unnamed_6

Genes (735): AANAT, ABCC2, ABHD5, ABR, ACE, ACE2, ACLY, ACP6, ACY1, ADA, ADAP1, ADCY1, ADCY10, ADCY2, ADCY3, ADCY5, ADCY6, ADCYAP1, ADCYAP1R1, ADD3, ADM, ADORA1, ADORA2B, ADRA1A, ADRA1B, ADRA2A, ADRA2B, ADRA2C, ADRB2, ADRB3, AFAP1, AFTPH, AGA, AGAP2, AGT, AGTR1, AGTR2, AGTRAP, AHCYL1, AKAP1, AKAP10, AKAP11, AKAP12, AKAP14, AKAP3, AKAP4, AKAP5, AKAP6, AKAP7, AKAP9, ALG10B, ANKS1B, ANXA1, ANXA7, AP1AR, AP1B1, AP1G1, AP1G2, AP1M2, AP1S1, AP1S2, AP3B1, AP3B2, AP3D1, AP3M1, AP3S1, AP3S2, AP4E1, ARCN1, ARF1, ARF3, ARF5, ARF6, ARFGAP1, ARFGEF1, ARFGEF2, ARFIP1, ARFIP2, ARFRP1, ARHGAP24, ARHGEF1, ARHGEF11, ARHGEF12, ARHGEF18, ARMCX3, ARR3, ARRB1, ARRB2, ASAP3, ASCL2, ASIC1, ASIC2, ASPH, ATP1B2, ATP2B1, ATP6V0A2, ATP6V0C, ATP6V1B1, ATXN10, AVP, AVPR1A, AVPR1B, AVPR2, BANK1, BDKRB1, BDKRB2, BDNF, BTAF1, C5AR1, CA8, CABP1, CABP2, CACNA1A, CACNA1B, CACNA1C, CACNA1H, CACNA1S, CACNB1, CACNB2, CACNB3, CADPS2, CALB1, CALCA, CALCR, CALCRL, CALD1, CALM1, CALM2, CALM3, CALY, CAMK1, CAMK2G, CAMKK2, CAPN2, CAPNS2, CASR, CCDC91, CCK, CCKAR, CCKBR, CD163, CETN1, CFTR, CGA, CGB5, CHAT, CHRM1, CHRM2, CHRM3, CHRNA7, CHST9, CLCN3, CLCN7, CLIC6, CLINT1, CLTA, CLTB, CLTC, CMA1, CNGA2, CNN1, CNR1, CNR2, COL25A1, COPA, COPB1, COPB2, COPE, COPG1, COPG2, COPZ1, COPZ2, CORT, CPAMD8, CRCP, CRH, CRHBP, CRHR1, CRHR2, CSNK1D, CSNK1G1, CSNK1G2, CSNK1G3, CXCL1, CXCL2, CXCL3, CXCL5, CXCL6, CXCR1, CXCR2, CYTH1, CYTH2, CYTH3, CYTIP, DCAF1, DLX3, DNAJB4, DNAJC14, DNAJC5, DNER, DNM3, DPH3, DRD1, DRD2, DRD3, DRD4, DRD5, ECE1, EDN1, EDN2, EDN3, EDNRA, EDNRB, EIF2B1, ENPEP, ENTPD5, EPB41L1, EPB41L2, EXOC1, EXOC2, EXOC3, EXOC5, EXOC6B, EZR, FAT1, FBLIM1, FERMT2, FFAR1, FFAR2, FGF13, FKBP1A, FKBP1B, FKBP2, FLNA, FLNB, FNDC5, FOXE1, FPR1, FRMD4B, FRYL, FSHB, FSHR, FSIP1, FSIP2, GABBR2, GABRA1, GABRA4, GABRB1, GABRB2, GABRB3, GABRG2, GABRR1, GABRR2, GAK, GAP43, GAS2, GAST, GCG, GCGR, GCNT1, GDE1, GFPT1, GGA1, GGA2, GGA3, GJA1, GJA3, GJA5, GJA8, GJB1, GJB2, GJB6, GLP1R, GLP2R, GLRX2, GNA11, GNA12, GNA13, GNA14, GNA15, GNAI1, GNAI2, GNAI3, GNAO1, GNAQ, GNAS, GNAT1, GNAZ, GNB1, GNB2, GNB3, GNB4, GNB5, GNG10, GNG11, GNG12, GNG13, GNG2, GNG3, GNG4, GNG5, GNG7, GNGT1, GNMT, GNRH1, GNRHR, GP1BB, GP9, GPM6A, GPR17, GPR26, GPR50, GPRASP2, GPSM2, GRIA1, GRIA2, GRIA3, GRIA4, GRIK1, GRIK3, GRIP2, GRK1, GRK2, GRK3, GRK4, GRK5, GRK6, GRM1, GRM2, GRM3, GRM4, GRM5, GRM6, GRM7, GRP, GRPR, GUCA2A, GUCY2C, GUSB, HIP1R, HMGCR, HMGN1, HMGN2, HMMR, HNRNPA0, HOMER1, HOMER2, HOMER3, HPCA, HRC, HRH2, HRH4, HTR1A, HTR1B, HTR1D, HTR2A, HTR2B, HTR4, HTR6, HTR7, HUNK, IAPP, IGF2R, IL1RAPL1, IMPA1, INSIG1, INSIG2, IPCEF1, IQCB1, IRAG1, ITPKA, ITPKB, ITPR1, ITPR2, ITPR3, ITPRIP, KCNE1, KCNE2, KCNE4, KCNH2, KCNJ1, KCNJ3, KCNJ5, KCNJ6, KCNJ9, KCNN2, KCNN4, KCNQ1, KCNQ2, KCNQ3, KCNQ4, KCNQ5, KDELR1, KEL, KLHL3, LHB, LHCGR, LPAR1, LPAR2, LPAR3, LRP3, LTB4R, M6PR, MAFA, MARCKS, MAS1, MBTPS1, MEP1A, MEP1B, MIP, MME, MRFAP1L1, MRGPRX2, MRPL28, MRPL4, MT-CO3, MTNR1A, MTNR1B, MTUS1, MVD, MX1, MYCBPAP, MYF6, MYLK, MYO9B, NAGA, NBEA, NCS1, NDUFB10, NDUFS6, NEUROD1, NF2, NGB, NHERF1, NHERF2, NHERF4, NIPSNAP1, NLN, NMT1, NOS1AP, NOS3, NOSTRIN, NPPA, NPPB, NPPC, NPR1, NPR2, NPR3, NR6A1, NRGN, NTS, NTSR1, NTSR2, NUCB1, NUMA1, OCLN, OGG1, OPN4, OPRD1, OPRK1, OPRL1, OPRM1, ORAI1, OSTM1, OXT, OXTR, P2RX1, P2RX2, P2RX3, P2RY1, P2RY12, PA2G4, PACS1, PALM2AKAP2, PBRM1, PCNT, PCP4, PDC, PDCL, PDE1A, PDE4B, PDE4D, PDE4DIP, PDE5A, PDE6H, PDIA6, PDLIM5, PDX1, PDZK1, PGRMC1, PHKA1, PHKG1, PHKG2, PI4K2B, PICK1, PIK3CB, PIP5K1C, PITPNC1, PLCB1, PLCB2, PLCB3, PLCD1, PLEKHA8, PLIN1, PLIN2, PLIN3, PLXNB2, PNOC, PODXL, POLR3H, PON2, PPEF1, PPEF2, PPM1A, PPM1G, PPP1R14A, PPP1R9A, PPP1R9B, PRCP, PREP, PRICKLE1, PRKACA, PRKAR1A, PRKAR1B, PRKAR2A, PRKAR2B, PRKCA, PRKCB, PRKCE, PRKCG, PRKD2, PRKG1, PRKG2, PRKX, PRLH, PRLHR, PTAFR, PTGDR, PTGIR, PTGS1, PTH, PTH1R, PTH2, PTH2R, PTHLH, PTPRU, PTS, RAB32, RABEP1, RALA, RALB, RALBP1, RALGPS1, RAMP1, RAMP2, RAMP3, RASA2, RASD1, RCOR2, RCVRN, RDH5, RDX, REPS1, RGL4, RGR, RGS10, RGS11, RGS12, RGS13, RGS14, RGS16, RGS17, RGS18, RGS19, RGS2, RGS20, RGS4, RGS5, RGS6, RGS7, RGS9, RGS9BP, RHO, RIC8A, RIC8B, RIPK4, RLBP1, RNASE6, ROPN1, ROPN1B, ROPN1L, RPL10, RPLP2, RPS19, RPS19BP1, RPS9, RRAD, RREB1, RSBN1, RYR1, RYR2, RYR3, S100A10, S1PR1, S1PR2, S1PR3, S1PR4, S1PR5, SACM1L, SAG, SCAP, SCARB2, SCHIP1, SCN8A, SCT, SCTR, SCYL3, SDCBP, SEPTIN3, SERGEF, SGSM3, SI, SIGLEC10, SIGMAR1, SLC15A1, SLC15A2, SLC17A1, SLC1A1, SLC1A6, SLC22A11, SLC22A12, SLC22A3, SLC22A4, SLC22A5, SLC22A9, SLC25A11, SLC26A3, SLC26A6, SLC2A2, SLC30A3, SLC4A4, SLC4A7, SLC4A8, SLC50A1, SLC6A3, SLC6A9, SLC9A3, SLC9A5, SLC9A6, SLCO1A2, SLCO1C1, SLCO3A1, SNCA, SNCB, SNX13, SORL1, SORT1, SOX4, SPA17, SPAG1, SPR, SRI, SRY, SST, SSTR1, SSTR2, SSTR3, SSTR4, SSTR5, STARD13, STMN2, STOML3, SUN1, SUPV3L1, SYN2, SYN3, SYNRG, SYT6, TAMALIN, TBC1D10A, TBXA2R, TCP1, TEP1, TGOLN2, TIAM1, TLN2, TMED2, TMEM33, TMEM8B, TNS1, TOR1A, TOR1AIP2, TOR1B, TPX2, TRDN, TRH, TRHR, TRPC1, TRPC3, TRPC4, TRPC5, TRPC6, TRPC7, TRPM2, TRPM6, TRPM7, TRPV1, TRPV2, TRPV5, TRPV6, TSHB, TSHR, TSN, TSNAX, TSNAXIP1, TTC1, TUBA8, TUBGCP2, TUBGCP3, TXNDC17, TXNRD1, UCN, UCN3, VIP, VIPR1, VIPR2, VPS26B, VPS29, VPS35, WDR74, XK, ZNF208, ZNF496, ZNF585B, ZNF709
Column: pone.0078919.s003.xlsx-modules_union_4_datasets-Unnamed_7

Genes (10): ABHD16A, ATP5MC3, GPRC5C, HM13, MT-ND3, MT-ND4, PTGS2, SPAG7, TMEM147, TMEM222
Column: pone.0078919.s003.xlsx-modules_union_4_datasets-Unnamed_10

Genes (99): ANKRD6, APEH, APH1A, APH1B, ARHGEF9, ARL6IP1, ATG10, ATG12, ATG16L1, ATG3, ATG4A, ATG4B, ATG5, ATG7, AXIN2, BCL2L13, BLMH, BMAL2, CD177, CIB1, CLOCK, CNKSR3, CRY1, CRY2, CSNK1D, CSNK1E, CSNK1G1, CSNK1G2, CSNK1G3, DLL1, DLL4, DOCK3, DTX1, DTX3, FBLIM1, FBXW7, FDFT1, FERMT2, FLNB, GABARAP, GABARAPL2, GABRG1, GABRG3, GLRB, GPHN, ICAM5, IFI6, INPP5K, JAG1, JAG2, KBTBD7, KCNIP3, KCNIP4, LFNG, MAML1, MAML2, MAML3, MAP1LC3B, METTL2B, MFNG, MLX, MLXIP, MLXIPL, MPC1, MTCH1, MXD4, NBR1, NCSTN, NOTCH1, NOTCH2, NOTCH3, NOTCH4, PDZD2, PER1, PER2, PER3, PGAM1, PGS1, PKP4, PLK2, POFUT1, PPP1R14A, PSEN1, PSEN2, PSENEN, RBP3, RFLNA, SHPRH, SUMF2, TCP10L, TIMELESS, TIPIN, TMED10, TMEM43, UBA5, ULK1, WDR12, WDR97, YME1L1
Column: pone.0078919.s003.xlsx-modules_union_4_datasets-Unnamed_13

Genes (637): ABCC2, ABHD5, ABR, ACE, ACLY, ACY1, ADA, ADCY1, ADCY10, ADCY2, ADCY3, ADCY5, ADCY6, ADCY8, ADCYAP1, ADCYAP1R1, ADD3, ADM, ADORA1, ADORA2B, ADRA1A, ADRA1B, ADRA2A, ADRA2B, ADRA2C, ADRB2, ADRB3, AFAP1, AGAP2, AGTR1, AGTR2, AHCYL1, AKAP1, AKAP10, AKAP11, AKAP12, AKAP14, AKAP3, AKAP4, AKAP5, AKAP6, AKAP7, AKAP9, ALG10B, AMPD1, ANKS1B, ANXA1, ANXA7, AP3B1, AP3D1, AP3M1, AP3S1, AP3S2, AP4E1, ARCN1, ARF1, ARF3, ARF6, ARFGAP1, ARFGEF1, ARFGEF2, ARFIP1, ARFIP2, ARFRP1, ARHGAP24, ARHGEF1, ARHGEF11, ARHGEF12, ARHGEF18, ARR3, ARRB1, ARRB2, ASAP3, ASCL2, ASPH, ATP1B2, ATP2B1, ATP6V0A2, ATP6V0C, ATXN10, AVP, AVPR1A, AVPR1B, AVPR2, BANK1, BDKRB1, BDKRB2, C5AR1, CABP1, CABP2, CACNA1A, CACNA1B, CACNA1C, CACNA1H, CACNA1S, CACNB2, CACNB3, CALB1, CALCA, CALCR, CALCRL, CALD1, CALM1, CALM2, CALM3, CALY, CAMK1, CAMK2G, CAMKK2, CAPN2, CAPNS2, CASR, CCKAR, CCKBR, CCT5, CES1, CETN1, CFTR, CGA, CGB5, CHAT, CHRM1, CHRM2, CHRM3, CHRNA7, CHST9, CLCN3, CLIC6, CMA1, CNGA2, CNN1, CNR1, CNR2, COL25A1, COPA, COPB1, COPB2, COPE, COPG1, COPG2, COPZ1, COPZ2, CORT, CPAMD8, CRCP, CRH, CRHBP, CRHR1, CRHR2, CSNK1D, CSNK1G1, CSNK1G2, CSNK1G3, CXCL1, CXCL2, CXCL3, CXCL5, CXCL6, CXCR1, CXCR2, CYTH1, CYTH2, CYTH3, CYTIP, DCAF1, DGKD, DGKH, DLX3, DNAJB4, DNAJC14, DNAJC5, DPH3, DRD1, DRD2, DRD3, DRD4, DRD5, ECE1, EDN1, EDN2, EDN3, EDNRA, EDNRB, EIF2B1, ENTPD5, EPB41L1, EPB41L2, EXOC1, EXOC2, EXOC3, EXOC5, EXOC6B, EZR, FAT1, FBLIM1, FERMT2, FFAR1, FFAR2, FGF13, FKBP1A, FKBP1B, FKBP2, FLNA, FLNB, FOXE1, FPR1, FRMD4B, FRYL, FSHB, FSHR, FSIP1, FSIP2, GABARAPL1, GABRA1, GABRA4, GABRB1, GABRB2, GABRB3, GABRG2, GABRR1, GABRR2, GAD1, GAD2, GAP43, GAS2, GCG, GCGR, GCNT1, GDE1, GFPT1, GJA1, GJA3, GJA5, GJB1, GJB2, GJB6, GLP1R, GLP2R, GNA11, GNA12, GNA13, GNA14, GNA15, GNAI1, GNAI2, GNAI3, GNAO1, GNAQ, GNAS, GNAT1, GNAZ, GNB1, GNB2, GNB3, GNB4, GNB5, GNG10, GNG12, GNG13, GNG2, GNG3, GNG4, GNG5, GNG7, GNGT1, GNMT, GP1BB, GPM6A, GPR17, GPR26, GPR50, GPRASP2, GPSM2, GRIA1, GRIA2, GRIA3, GRIA4, GRIK1, GRIP2, GRK1, GRK2, GRK3, GRK4, GRK5, GRK6, GRM1, GRM2, GRM3, GRM4, GRM5, GRM6, GRM7, GUCA2A, GUCY2C, GUSB, HAAO, HMGCR, HNRNPA0, HOMER1, HOMER2, HOMER3, HRC, HRH2, HRH4, HTR1A, HTR1B, HTR1D, HTR2A, HTR2B, HTR4, HTR6, HTR7, IAPP, IL1RAPL1, IMPA1, INSIG1, INSIG2, IPCEF1, IQCB1, IRAG1, ITPKA, ITPKB, ITPR1, ITPR2, ITPR3, ITPRIP, KCNE1, KCNE2, KCNE4, KCNH2, KCNJ1, KCNJ3, KCNJ5, KCNJ6, KCNJ9, KCNN2, KCNQ1, KCNQ2, KCNQ3, KCNQ4, KCNQ5, KDELR1, KEL, KLHL3, LHB, LHCGR, LPAR1, LPAR2, LPAR3, LRRC59, LTB4R, MARCKS, MIP, MME, MRGPRX2, MRPL4, MT-CO3, MTNR1A, MTNR1B, MTUS1, MX1, MYCBPAP, MYF6, MYH2, MYO9B, NAGA, NBEA, NCS1, NDUFB10, NDUFS6, NDUFS7, NEUROD1, NF2, NGB, NHERF1, NHERF2, NHERF4, NMT1, NOS1AP, NOS3, NOSIP, NOSTRIN, NPPA, NPPB, NPPC, NPR1, NPR2, NPR3, NRGN, NTSR1, NUCB1, NUMA1, OCLN, OPN4, OPRD1, OPRK1, OPRL1, OPRM1, ORAI1, OSTM1, OXT, OXTR, P2RX1, P2RX2, P2RX3, P2RY1, P2RY12, PA2G4, PALM2AKAP2, PCNT, PCP4, PDC, PDCL, PDE1A, PDE4B, PDE4D, PDE4DIP, PDE5A, PDE6H, PDIA6, PDLIM5, PDZK1, PGRMC1, PHKA1, PI4K2B, PICK1, PIK3CB, PLCB1, PLCB2, PLCB3, PLCD1, PLEKHA8, PLIN1, PLIN2, PLXNB2, PNOC, PODXL, POLR3H, PON2, PPEF1, PPEF2, PPM1A, PPM1G, PPP1R14A, PPP1R9A, PPP1R9B, PRICKLE1, PRKACA, PRKAR1A, PRKAR1B, PRKAR2A, PRKAR2B, PRKCA, PRKCB, PRKCE, PRKCG, PRKD2, PRKG1, PRKX, PRLH, PRLHR, PTAFR, PTGDR, PTGIR, PTGS1, PTH, PTH1R, PTH2, PTH2R, PTHLH, PTPRU, RALA, RALB, RALBP1, RALGPS1, RAMP1, RAMP2, RAMP3, RASA2, RASD1, RASGRP3, RCOR2, RCVRN, RDH5, RDX, REPS1, RGL4, RGR, RGS10, RGS11, RGS12, RGS13, RGS14, RGS16, RGS17, RGS18, RGS19, RGS2, RGS20, RGS4, RGS5, RGS6, RGS7, RGS9, RGS9BP, RHO, RIC8A, RIC8B, RIPK4, RLBP1, RNASE6, ROPN1, ROPN1B, ROPN1L, RPL10, RPLP2, RPS19, RPS19BP1, RRAD, RREB1, RSBN1, RYR1, RYR2, RYR3, S100A10, S1PR1, S1PR2, S1PR3, S1PR4, S1PR5, SACM1L, SAG, SCAP, SCHIP1, SCN8A, SCT, SCTR, SCYL3, SDCBP, SEPTIN3, SERGEF, SGSM3, SI, SIGLEC10, SLC15A1, SLC15A2, SLC17A1, SLC1A1, SLC1A6, SLC22A11, SLC22A12, SLC22A3, SLC22A4, SLC22A5, SLC22A9, SLC25A11, SLC26A3, SLC26A6, SLC30A3, SLC4A8, SLC50A1, SLC6A3, SLC6A9, SLC9A3, SLC9A5, SLC9A6, SLCO1A2, SLCO1C1, SLCO3A1, SNCA, SNX13, SOX4, SPA17, SPAG1, SPMAP2, SPR, SRI, SST, SSTR1, SSTR2, SSTR3, SSTR4, SSTR5, STARD13, STMN2, STOML3, SYN2, SYN3, TAMALIN, TBC1D10A, TBXA2R, TCP1, TGOLN2, TIAM1, TMED2, TMEM33, TMEM8B, TNS1, TOR1A, TOR1AIP2, TOR1B, TRDN, TRH, TRHR, TRPC1, TRPC3, TRPC4, TRPC5, TRPC6, TRPC7, TRPM2, TRPM6, TRPM7, TRPV1, TRPV2, TRPV5, TRPV6, TSHB, TSHR, TTC1, TUBA8, TUBGCP2, TUBGCP3, TXNDC17, UCN, UCN3, VIP, VIPR1, VIPR2, VPS26B, VPS29, VPS35, WDR74, XK, ZNF496, ZNF585B, ZNF709
Column: pone.0078919.s003.xlsx-modules_union_4_datasets-Unnamed_14

Genes (940): AANAT, ABCC2, ABHD5, ABR, ACE, ACE2, ACLY, ACP6, ACY1, ADA, ADAP1, ADCY1, ADCY10, ADCY2, ADCY3, ADCY5, ADCY6, ADCY7, ADCY8, ADCYAP1, ADCYAP1R1, ADD1, ADD2, ADD3, ADM, ADORA1, ADORA2B, ADRA1A, ADRA1B, ADRA2A, ADRA2B, ADRA2C, ADRB2, ADRB3, AFAP1, AFTPH, AGA, AGAP2, AGRP, AGT, AGTR1, AGTR2, AGTRAP, AHCYL1, AKAP1, AKAP10, AKAP11, AKAP12, AKAP14, AKAP3, AKAP4, AKAP5, AKAP6, AKAP7, AKAP9, ALG10B, ALG2, ALOX12B, AMY1A, ANKRD6, ANKS1B, ANXA1, ANXA11, ANXA7, AP1AR, AP1B1, AP1G1, AP1G2, AP1M2, AP1S1, AP1S2, AP3B1, AP3B2, AP3D1, AP3M1, AP3S1, AP3S2, AP4E1, ARCN1, ARF1, ARF3, ARF5, ARF6, ARFGAP1, ARFGEF1, ARFGEF2, ARFIP1, ARFIP2, ARFRP1, ARHGAP24, ARHGEF1, ARHGEF11, ARHGEF12, ARHGEF18, ARMCX3, ARR3, ARRB1, ARRB2, ASAP3, ASCL2, ASIC1, ASIC2, ASIP, ASNS, ASPH, ATP1A1, ATP1B1, ATP1B2, ATP2B1, ATP6V0A2, ATP6V0C, ATP6V1B1, ATRNL1, ATXN10, ATXN7L2, AVP, AVPR1A, AVPR1B, AVPR2, AXIN2, BANK1, BDKRB1, BDKRB2, BDNF, BSPRY, BTAF1, C5AR1, CA8, CABP1, CABP2, CACNA1A, CACNA1B, CACNA1C, CACNA1H, CACNA1S, CACNB1, CACNB2, CACNB3, CAD, CADPS2, CALB1, CALCA, CALCR, CALCRL, CALD1, CALM1, CALM2, CALM3, CALY, CAMK1, CAMK2G, CAMKK2, CAPN2, CAPNS1, CAPNS2, CASR, CCDC22, CCDC91, CCK, CCKAR, CCKBR, CCNG2, CD163, CD200, CD200R1, CD34, CEP162, CEP43, CES1, CETN1, CFTR, CGA, CGB5, CHAT, CHORDC1, CHRM1, CHRM2, CHRM3, CHRNA7, CHST4, CHST9, CLCN3, CLCN7, CLDN12, CLIC6, CLINT1, CLTA, CLTB, CLTC, CMA1, CNGA2, CNN1, CNP, CNR1, CNR2, COL25A1, COPA, COPB1, COPB2, COPE, COPG1, COPG2, COPZ1, COPZ2, CORO1B, CORT, CPAMD8, CPNE1, CPNE2, CPNE4, CRCP, CRH, CRHBP, CRHR1, CRHR2, CRY1, CRY2, CSNK1D, CSNK1E, CSNK1G1, CSNK1G2, CSNK1G3, CSRNP2, CXCL1, CXCL2, CXCL3, CXCL5, CXCL6, CXCR1, CXCR2, CYTH1, CYTH2, CYTH3, CYTIP, DCAF1, DLX3, DMWD, DNAJB4, DNAJC14, DNAJC5, DNER, DNM3, DPH3, DRD1, DRD2, DRD3, DRD4, DRD5, ECE1, EDN1, EDN2, EDN3, EDNRA, EDNRB, EEF2, EIF2B1, ENO2, ENPEP, ENTPD5, EPB41L1, EPB41L2, EXOC1, EXOC2, EXOC3, EXOC5, EXOC6B, EYA2, EZR, FAT1, FBLIM1, FERMT2, FFAR1, FFAR2, FGF10, FGF13, FKBP1A, FKBP1B, FKBP2, FLG, FLNA, FLNB, FNDC5, FOXE1, FPR1, FRMD4B, FRYL, FSHB, FSHR, FSIP1, FSIP2, FXYD1, FXYD2, FXYD7, G2E3, GABARAPL1, GABBR2, GABRA1, GABRA4, GABRB1, GABRB2, GABRB3, GABRG2, GABRR1, GABRR2, GAD1, GAD2, GAK, GAL, GALR1, GALR2, GAP43, GAS2, GAST, GCG, GCGR, GCNT1, GDE1, GFPT1, GGA1, GGA2, GGA3, GHRH, GHRHR, GHRL, GHSR, GJA1, GJA3, GJA5, GJA8, GJB1, GJB2, GJB6, GLP1R, GLP2R, GLRX2, GNA11, GNA12, GNA13, GNA14, GNA15, GNAI1, GNAI2, GNAI3, GNAO1, GNAQ, GNAS, GNAT1, GNAZ, GNB1, GNB2, GNB3, GNB4, GNB5, GNG10, GNG11, GNG12, GNG13, GNG2, GNG3, GNG4, GNG5, GNG7, GNGT1, GNMT, GNRH1, GNRHR, GP1BB, GP9, GPM6A, GPR151, GPR17, GPR26, GPR50, GPRASP2, GPRASP3, GPSM2, GPSM3, GRIA1, GRIA2, GRIA3, GRIA4, GRIK1, GRIK3, GRIP2, GRK1, GRK2, GRK3, GRK4, GRK5, GRK6, GRM1, GRM2, GRM3, GRM4, GRM5, GRM6, GRM7, GRP, GRPR, GUCA1A, GUCA1B, GUCA2A, GUCA2B, GUCY2C, GUCY2D, GUCY2F, GUSB, HAAO, HABP4, HCRT, HCRTR1, HCRTR2, HIP1R, HLA-DRB3, HMGCR, HMGN1, HMGN2, HMGXB4, HMMR, HNRNPA0, HOMER1, HOMER2, HOMER3, HPCA, HRC, HRH2, HRH4, HTR1A, HTR1B, HTR1D, HTR2A, HTR2B, HTR4, HTR6, HTR7, HUNK, IAPP, IER3, IGF2R, IL17B, IL17RB, IL1RAPL1, IL25, IMPA1, INSIG1, INSIG2, IPCEF1, IPO9, IQCB1, IRAG1, ISYNA1, ITCH, ITPKA, ITPKB, ITPR1, ITPR2, ITPR3, ITPRIP, KANK1, KCNE1, KCNE2, KCNE4, KCNH2, KCNJ1, KCNJ3, KCNJ5, KCNJ6, KCNJ9, KCNN2, KCNN4, KCNQ1, KCNQ2, KCNQ3, KCNQ4, KCNQ5, KDELR1, KEL, KIF18A, KLHL3, LCMT1, LHB, LHCGR, LMNA, LMNB1, LMNB2, LMTK2, LNX2, LPAR1, LPAR2, LPAR3, LRP3, LRRC59, LRRCC1, LST1, LTB4R, M6PR, MAFA, MARCKS, MAS1, MBTPS1, MC1R, MC2R, MC3R, MC4R, MC5R, MCHR2, MEP1A, MEP1B, MIP, MLN, MLNR, MME, MRFAP1L1, MRGPRX2, MRPL28, MRPL4, MT-CO3, MTG1, MTNR1A, MTNR1B, MTUS1, MVD, MX1, MYCBP, MYCBPAP, MYF6, MYLK, MYO9B, NAGA, NARF, NBEA, NCS1, NDUFB10, NDUFS6, NDUFS7, NEK11, NEK2, NEUROD1, NF2, NGB, NHERF1, NHERF2, NHERF4, NIPSNAP1, NLN, NMT1, NOM1, NOS1AP, NOS3, NOSIP, NOSTRIN, NPFF, NPFFR1, NPFFR2, NPPA, NPPB, NPPC, NPR1, NPR2, NPR3, NPY, NPY1R, NPY2R, NPY5R, NR6A1, NRDC, NRGN, NTS, NTSR1, NTSR2, NUCB1, NUMA1, NUMB, NXN, OCLN, OGG1, OPN1MW, OPN4, OPRD1, OPRK1, OPRL1, OPRM1, ORAI1, OSTM1, OXT, OXTR, P2RX1, P2RX2, P2RX3, P2RY1, P2RY12, PA2G4, PACS1, PALM2AKAP2, PAM, PBRM1, PCDH7, PCNT, PCP4, PCSK1, PCSK1N, PCSK2, PCSK6, PDC, PDCD6, PDCL, PDE1A, PDE4B, PDE4D, PDE4DIP, PDE5A, PDE6H, PDIA6, PDLIM5, PDP2, PDX1, PDYN, PDZK1, PEF1, PER1, PER2, PER3, PGRMC1, PHACTR1, PHACTR3, PHKA1, PHKG1, PHKG2, PI4K2B, PICK1, PIK3CB, PIP5K1C, PITPNC1, PITPNM2, PLCB1, PLCB2, PLCB3, PLCD1, PLEKHA8, PLIN1, PLIN2, PLIN3, PLPP1, PLXNB2, PMCH, PNOC, PODXL, POLR3H, POMC, PON2, PPBP, PPEF1, PPEF2, PPM1A, PPM1G, PPP1CA, PPP1R10, PPP1R11, PPP1R14A, PPP1R15B, PPP1R18, PPP1R1B, PPP1R2, PPP1R2C, PPP1R3B, PPP1R9A, PPP1R9B, PPP2CA, PPP2CB, PPP2R1A, PPP2R1B, PPP2R2A, PPP2R3A, PPP2R3B, PPP2R5B, PPP2R5C, PPP2R5E, PPP5C, PPY, PRCP, PRDX1, PRDX2, PREP, PRICKLE1, PRKACA, PRKAR1A, PRKAR1B, PRKAR2A, PRKAR2B, PRKCA, PRKCB, PRKCD, PRKCE, PRKCG, PRKD2, PRKG1, PRKG2, PRKX, PRLH, PRLHR, PTAFR, PTGDR, PTGIR, PTGS1, PTH, PTH1R, PTH2, PTH2R, PTHLH, PTPRU, PTS, PYY, RAB18, RAB32, RABEP1, RALA, RALB, RALBP1, RALGPS1, RAMP1, RAMP2, RAMP3, RASA2, RASD1, RASGRP3, RASSF9, RCOR2, RCVRN, RDH5, RDX, REPS1, RGL4, RGR, RGS10, RGS11, RGS12, RGS13, RGS14, RGS16, RGS17, RGS18, RGS19, RGS2, RGS20, RGS4, RGS5, RGS6, RGS7, RGS9, RGS9BP, RHO, RIC8A, RIC8B, RIPK4, RLBP1, RNASE6, ROPN1, ROPN1B, ROPN1L, RPL10, RPL10A, RPL28, RPL7, RPLP2, RPS19, RPS19BP1, RPS9, RRAD, RREB1, RSBN1, RYR1, RYR2, RYR3, S100A10, S1PR1, S1PR2, S1PR3, S1PR4, S1PR5, SACM1L, SAG, SCAP, SCARB2, SCG5, SCHIP1, SCN2A, SCN8A, SCT, SCTR, SCYL3, SDCBP, SEPTIN3, SERGEF, SESN1, SESN2, SGO1, SGO2, SGSM3, SI, SIGLEC10, SIGMAR1, SIX4, SLC15A1, SLC15A2, SLC17A1, SLC1A1, SLC1A6, SLC22A11, SLC22A12, SLC22A3, SLC22A4, SLC22A5, SLC22A9, SLC25A11, SLC26A3, SLC26A6, SLC2A2, SLC30A3, SLC34A1, SLC4A4, SLC4A7, SLC4A8, SLC50A1, SLC6A3, SLC6A9, SLC9A3, SLC9A5, SLC9A6, SLCO1A2, SLCO1C1, SLCO3A1, SNCA, SNCB, SNX13, SORL1, SORT1, SOX4, SPA17, SPAG1, SPR, SPRED1, SRI, SRY, SST, SSTR1, SSTR2, SSTR3, SSTR4, SSTR5, ST3GAL2, STARD13, STMN1, STMN2, STOML3, STRN, STRN3, STRN4, SUN1, SUPV3L1, SYN2, SYN3, SYNRG, SYT6, TACC3, TAGLN, TAMALIN, TBC1D10A, TBXA2R, TCP1, TEP1, TGOLN2, TIAM1, TIMELESS, TIMM22, TIPIN, TLN2, TMED2, TMEM33, TMEM8B, TMEM9, TNS1, TOR1A, TOR1AIP1, TOR1AIP2, TOR1B, TPX2, TRAK2, TRDN, TRH, TRHR, TRPC1, TRPC3, TRPC4, TRPC5, TRPC6, TRPC7, TRPM2, TRPM6, TRPM7, TRPV1, TRPV2, TRPV5, TRPV6, TSHB, TSHR, TSN, TSNAX, TSNAXIP1, TTC1, TUBA8, TUBGCP2, TUBGCP3, TUSC3, TXNDC17, TXNRD1, UBE2M, UBE2O, UCN, UCN3, UHMK1, URB2, VIP, VIPR1, VIPR2, VPS26B, VPS29, VPS35, WDR6, WDR74, WIPI2, WTAP, XK, YIF1A, YIPF5, ZNF208, ZNF239, ZNF496, ZNF585B, ZNF7, ZNF709
Column: pone.0078919.s003.xlsx-modules_union_4_datasets-Unnamed_15

Genes (702): AANAT, ABCC2, ABHD5, ABR, ACE, ACE2, ACLY, ACP6, ACY1, ADA, ADAP1, ADCY1, ADCY10, ADCY2, ADCY3, ADCY5, ADCY6, ADCYAP1, ADCYAP1R1, ADD1, ADD2, ADD3, ADM, ADORA1, ADORA2B, ADRA1A, ADRA1B, ADRA2A, ADRA2B, ADRA2C, ADRB2, ADRB3, AFAP1, AGAP2, AGT, AGTR1, AGTR2, AGTRAP, AHCYL1, AKAP1, AKAP10, AKAP11, AKAP12, AKAP14, AKAP3, AKAP4, AKAP5, AKAP6, AKAP7, AKAP9, ALG10B, AMPD1, ANK1, ANK2, ANXA1, ANXA7, AP3B1, AP3B2, AP3D1, AP3S1, AP3S2, ARCN1, ARF1, ARF6, ARFGAP1, ARFGEF1, ARFGEF2, ARFRP1, ARHGAP24, ARHGEF1, ARHGEF11, ARHGEF12, ARHGEF18, ARR3, ARRB1, ARRB2, ASAP3, ASCL2, ASPH, ATP1B2, ATP2B1, ATP6V0A2, ATP6V0C, ATXN10, AVP, AVPR1A, AVPR1B, AVPR2, BANK1, BDKRB1, BDKRB2, C2CD2L, C5AR1, CA2, CA4, CA8, CABP1, CABP2, CACNA1A, CACNA1B, CACNA1C, CACNA1H, CACNA1S, CACNB2, CACNB3, CALCA, CALCR, CALCRL, CALD1, CALM1, CALM2, CALM3, CALY, CAMK1, CAMK2G, CAMKK2, CASR, CCK, CCKAR, CCKBR, CCT5, CD200, CD200R1, CD47, CES1, CETN1, CFTR, CGA, CGB5, CHAT, CHRM2, CHRM3, CHRNA7, CHST9, CLCN3, CLIC6, CMA1, CNGA2, CNN1, CNR1, CNR2, COL25A1, COPA, COPB1, COPB2, COPE, COPG1, COPG2, COPZ1, COPZ2, CORT, CPAMD8, CRCP, CRH, CRHBP, CRHR1, CRHR2, CSNK1D, CSNK1G1, CSNK1G2, CSNK1G3, CSRP3, CXCL1, CXCL2, CXCL3, CXCL5, CXCL6, CXCR1, CXCR2, CYTH1, CYTH2, CYTH3, CYTIP, DCAF1, DGKD, DGKH, DLX3, DMTN, DNAJB4, DNAJC14, DNAJC5, DRD1, DRD2, DRD3, DRD4, DRD5, DYNC1LI2, ECE1, EDN1, EDN2, EDN3, EDNRA, EDNRB, EIF2B1, ENPEP, ENTPD5, EPB41, EPB41L1, EPB41L2, EPB42, EXOC1, EXOC3, EXOC5, EXOC6B, EZR, FAT1, FBLIM1, FERMT2, FFAR1, FFAR2, FGF13, FKBP1A, FKBP1B, FKBP2, FLNA, FLNB, FOXE1, FPR1, FRMD4B, FRYL, FSHB, FSHR, FSIP1, FSIP2, GABARAPL1, GABRA1, GABRA4, GABRB1, GABRB2, GABRB3, GABRG2, GABRR1, GABRR2, GAP43, GAST, GCG, GCGR, GCNT1, GDE1, GFPT1, GHRH, GHRHR, GHRL, GHSR, GJA1, GJA3, GJA5, GJB1, GJB2, GJB6, GLP1R, GLP2R, GLRX2, GNA11, GNA12, GNA13, GNA14, GNA15, GNAI1, GNAI2, GNAI3, GNAO1, GNAQ, GNAS, GNAT1, GNAZ, GNB1, GNB2, GNB3, GNB4, GNB5, GNG10, GNG12, GNG13, GNG2, GNG3, GNG4, GNG5, GNG7, GNGT1, GNMT, GNRH1, GNRHR, GP1BB, GP9, GPM6A, GPR17, GPR26, GPR50, GPSM2, GRIA1, GRIA2, GRIA3, GRIA4, GRIK1, GRIP2, GRIPAP1, GRK1, GRK2, GRK3, GRK4, GRK5, GRK6, GRM1, GRM2, GRM3, GRM4, GRM5, GRM6, GRM7, GRP, GRPR, GUCA2A, GUCY2C, GUSB, GYPB, GYPC, HCRT, HCRTR1, HCRTR2, HMGCR, HMGN1, HMGN2, HNRNPA0, HOMER1, HOMER2, HOMER3, HPCA, HRC, HRH4, HTR1A, HTR1B, HTR1D, HTR2A, HTR2B, HTR4, HTR6, IAPP, IFNL3, IL10, IL10RA, IL10RB, IL1RAPL1, IL22, IL22RA1, IL22RA2, IPCEF1, IQCB1, IRAG1, ITPKA, ITPKB, ITPR1, ITPR2, ITPR3, ITPRIP, KCNE1, KCNE2, KCNE4, KCNH2, KCNJ1, KCNJ3, KCNJ5, KCNJ6, KCNJ9, KCNN2, KCNN4, KCNQ1, KCNQ2, KCNQ3, KCNQ4, KCNQ5, KDELR1, KEL, KLHL3, LDHD, LHB, LHCGR, LPAR1, LPAR2, LPAR3, LST1, LTB4R, MACROD1, MAFA, MARCKS, MAS1, MEP1A, MEP1B, MGMT, MIP, MKI67, MLN, MLNR, MME, MRGPRX2, MTNR1A, MTNR1B, MTUS1, MX1, MYCBPAP, MYF6, MYH2, MYO9B, NAGA, NBEA, NCS1, NDUFB10, NDUFS7, NEUROD1, NF2, NGB, NHERF1, NHERF2, NHERF4, NIFK, NLN, NMT1, NOS1AP, NOS3, NOSTRIN, NPFF, NPFFR1, NPFFR2, NPPA, NPPB, NPPC, NPR1, NPR2, NPR3, NPY, NPY1R, NPY2R, NPY5R, NR6A1, NRGN, NTS, NTSR1, NTSR2, NUCB1, NUMA1, OBSCN, OCLN, OPN4, OPRD1, OPRK1, OPRL1, OPRM1, ORAI1, OSTM1, OXT, OXTR, P2RX1, P2RX2, P2RX3, P2RY1, P2RY12, PA2G4, PALM2AKAP2, PCNT, PCP4, PDC, PDCL, PDE1A, PDE4B, PDE4D, PDE4DIP, PDE5A, PDE6H, PDIA6, PDLIM5, PDX1, PDZK1, PGRMC1, PHKA1, PHKG1, PHKG2, PI4K2B, PICK1, PIK3CB, PITPNC1, PLCB1, PLCB2, PLCB3, PLCD1, PLEKHA8, PLIN1, PLIN2, PLXNB2, PNOC, PODXL, POLR3H, PON2, PPEF1, PPEF2, PPM1A, PPM1G, PPP1R14A, PPP1R9B, PPY, PRCP, PREP, PRICKLE1, PRKACA, PRKAR1A, PRKAR2A, PRKAR2B, PRKCA, PRKCB, PRKCE, PRKCG, PRKG1, PRKX, PRLH, PRLHR, PROCR, PTAFR, PTGDR, PTGIR, PTGS1, PTH, PTH1R, PTH2, PTH2R, PTHLH, PTOV1, PTPRU, PYY, RALA, RALB, RALBP1, RALGPS1, RAMP1, RAMP2, RAMP3, RASA2, RASD1, RCOR2, RCVRN, RDH5, RDX, REPS1, RGL4, RGR, RGS10, RGS11, RGS12, RGS13, RGS14, RGS16, RGS17, RGS18, RGS19, RGS2, RGS20, RGS4, RGS5, RGS6, RGS7, RGS9, RGS9BP, RHAG, RHO, RIC8A, RIC8B, RIPK4, RLBP1, RNASE6, ROPN1, ROPN1B, ROPN1L, RPL10, RPLP2, RPS19, RPS19BP1, RPS9, RRAD, RREB1, RSBN1, RYR1, RYR2, RYR3, S100A10, S1PR1, S1PR2, S1PR3, S1PR4, S1PR5, SACM1L, SAG, SCARB2, SCHIP1, SCN8A, SCT, SCTR, SCYL3, SDCBP, SEC14L1, SGSM3, SI, SIGLEC10, SIGMAR1, SLC15A1, SLC15A2, SLC17A1, SLC22A11, SLC22A12, SLC22A3, SLC22A4, SLC22A5, SLC22A9, SLC25A11, SLC26A3, SLC26A6, SLC2A2, SLC30A3, SLC4A1, SLC4A1AP, SLC4A2, SLC4A3, SLC4A4, SLC4A7, SLC4A8, SLC50A1, SLC6A3, SLC6A9, SLC9A3, SLC9A5, SLC9A6, SLCO1A2, SLCO1C1, SLCO3A1, SNX13, SOX4, SPA17, SPAG1, SPMAP2, SPR, SPTAN1, SPTB, SRI, SRY, SST, SSTR1, SSTR2, SSTR3, SSTR4, SSTR5, STARD13, STMN2, STOML3, SUPV3L1, SYN2, SYN3, TAMALIN, TBC1D10A, TBXA2R, TCP1, TIAM1, TMCC2, TMED2, TMEM33, TMEM8B, TRDN, TRH, TRHR, TRPC1, TRPC3, TRPC4, TRPC5, TRPC6, TRPC7, TRPM2, TRPM6, TRPM7, TRPV1, TRPV2, TRPV6, TSHB, TSHR, TSSC4, TTC1, TUBA8, TUBGCP2, TUBGCP3, TXNDC17, TXNRD1, UBA1, UCN, UCN2, UCN3, VIP, VIPR1, VIPR2, VPS26B, VPS29, VPS35, WDR74, XK, ZNF208, ZNF496, ZNF585B, ZNF709
Column: pone.0078919.s003.xlsx-modules_union_4_datasets-Unnamed_16

Paper: PMC3827084 (part 7 of 8)
